Paper: PMC13638235
Source: Rummagene, which extracts columns of genes from supplementary tables. Genes are given as human symbols even where the study used another organism, and not in the table's order.

Column: CPR-9999-e70287-s004.csv--Table_S4_Marker_genes_of_25_cell_clusters
Genes (134): TCL1A KLK7 FASLG RDH8 PAPPA2 DLX5 SALL3 BLK IGLL5 SPHKAP MUSTN1 RPH3A PPBP FOLR2 CCL13 CAV3 FCRL1 ASB10 CXCL6 CD3G PLA2G2F SLC7A13 EPX MMRN1 NPHS1 SMIM38 ABHD12B SVEP1 CTSG TCF24 WNT6 PPP1R1B ENTPD3 SLN C1QC GUCA1C FSTL5 LUM NMUR2 HIGD1B ECEL1 KRT33B C7 XCL2 DPT STRIT1 MAG CPA3 LMX1B DNMT3L MCEMP1 CPA1 FCN1 GATA5 CLEC3A CHP2 PCOLCE2 NPHS2 NTSR1 C8orf34 FCN3 GC ADRA1A GJA1 SPDYC TPSD1 IL13RA2 OLFM3 TMEM207 KLRC1 HHIP DTHD1 PAX5 CDH22 S100A8 JCHAIN GATA1 SCG2 CD1C GCSAML DLK1 SYCP1 LY6K CD40LG SACK1A FCN2 SPOCD1 MS4A2 KLK15 ZG16 ACAN KLK1 NMRK2 RBP2 SOST CD207 S100A12 ADAMTS19 CCL11 ITIH2 MYO18B RETN TPSB2 ZG16B ITLN2 TACR3 PGA4 CD300LG IL2 DLX6 ZNF475 INHBB ERVV-1 HAPLN1 FABP1 ITLN1 PI16 CALML3 EHD3 APCS SLC51B IFNG DEFB127 BTNL3 IGSF21 GAST SLC7A10 CFHR1 SLC12A3 PTPN5 STC2 APOC3 PTPRQ APOBEC3A
